Source: Rummagene, which extracts columns of genes from supplementary tables. Genes are given as human symbols even where the study used another organism, and not in the table's order.

Genes (11): RAB14, EPB41, TIMP1, SFTPD, FGA, F13A1, IFITM3, CYBB, ABI3BP, ANXA1, CFHR4
Column: fmed-12-1677573.nxml-Table_2-Protein_name

Genes (27): FTL, CD44, KPRP, LTF, APOF, CAPZA1, AKAP12, PSMA1, KCTD12, PSMA5, SFTPD, MARCO, AHSG, APMAP, S100A9, ITGAM, TF, PSMB8, STXBP2, GPLD1, S100A8, MPO, A1BG, H4C1, DNAJB11, ASL, JUP
Column: fmed-12-1677573.nxml-Table_3-Protein_name

Genes (481): ITIH1, P4HB, GP1BB, MYL6, CFHR1, PRDX1, IFITM3, RAC2, CTSD, PSMA5, ITGA2, F11R, LDHB, FTH1, C3, APOF, SERPINA6, CKMT1A, DNAJB11, EPB42, OIT3, ANTXR2, MTTP, GNB1, SERPINB4, EEF1D, EEF1A1, BIN2, MUC5AC, SPTBN1, APOM, TNC, C1RL, PODXL, ANXA3, PSMB3, ACTN1, RAC1, COMP, FCN1, PTPRC, IFI35, ABI3BP, HBA1, PAICS, SLC2A1, ITGB2, MUC1, TSPAN33, CD82, TF, LPA, ANPEP, NOTCH1, VASN, STXBP2, YWHAG, SLC2A3, RAB14, IGLL1, SPP2, AKAP12, DSC1, MAN1A1, NUCB1, CAMP, RHOA, FLNA, HMCN1, LBP, SAA1, SVEP1, LMAN1, APOC4, RAB7A, KCTD12, SPTB, CAVIN2, APLP1, ITGB3, AZGP1, AHSG, APMAP, SAA2, MVP, PGAM1, TUBB, CFP, PGK1, ADSL, TKFC, EPX, FCN3, JCHAIN, TGM3, F13A1, ACLY, ALDH1L1, ANXA4, GNPTG, ANXA11, MPP1, RSU1, PPIB, FGG, SRGN, GLUL, PGLYRP2, C1QTNF3, BSG, THBS4, VCL, CAT, CFL1, MPIG6B, DSG1, COL2A1, PDCD6, EMILIN1, DNPEP, FGL1, MIA3, YWHAH, CA1, CLU, GNAI2, ADH1B, ATP5F1B, TPP1, ATRN, SRI, LTF, PLG, HP, SPTAN1, HSPA5, CD5L, ALDH1A1, VWF, F10, APOD, FERMT3, C4BPB, MST1, RAB8A, DMBT1, TIMP1, RAN, DSP, MUC16, SDCBP, TPM4, PSMA6, ALDOA, ACAN, BLVRB, ANGPT1, APOB, PSMB4, ERN1, SERPINA3, FLOT1, SERPINA1, TAGLN2, KNG1, TGFB1, ITGA2B, RAB6B, ORM2, ALAD, PRDX4, HLA-C, IGFBP3, RAB1B, SELENOP, CD81, ORM1, ARF1, PCYOX1, NELL2, MARCKS, TUBA1B, STX7, MMP9, CD99, CORO1A, F5, CFHR4, CD226, CALR, WARS1, KPRP, LRP1, PF4, LGALS3BP, ACTR3, HAPLN1, ADIPOQ, ATP5F1A, GOLM1, LOC102723407, SLC4A1, PPIA, CFHR2, MMRN1, RHAG, HLA-A, NMI, TTN, S100A8, GSTO1, CRP, KLKB1, DPP4, BASP1, PKM, LAMA2, RASA3, HBB, STOM, TPI1, IVL, PLEK, HPX, EHD3, CAP1, APCS, ZYX, ACTC1, ARPC1B, GNAQ, SORT1, RAB10, HSPA4, ACTR2, FHL1, C8A, SELP, HLA-DRB1, HBD, HSPA8, H2AC14, PRDX2, LTBP1, APOA2, BHMT, GLUD1, BCHE, GPX3, HRG, VIM, ARPC4, RAP1B, CAPZA1, OLFM4, NID1, CD36, SPTA1, MUC2, FCN2, HSP90AA1, TLN1, ACTB, GP9, MFGE8, B2M, CPN2, PCSK9, WDR1, GDI2, CCL14, ALDH16A1, TSPAN9, F12, TNXB, TKT, PSMB1, COL4A2, GANAB, PSMA3, CD44, YWHAZ, H4C1, LDLR, UBA52, PIGR, ANXA7, SERPINA5, BPI, PRG4, PARVB, COL1A2, S100A9, TXN, INHBE, PIP, MYCT1, PTPRJ, TFPI, DERA, TGFBI, PSMB9, ADAMTS13, F9, COLEC10, COL6A2, C1QB, C1QA, LCAT, HSPA1B, DCD, GP1BA, RAB27B, STRBP, VCAN, ADGRG6, BLMH, C1R, CALM3, PYGL, NCAM1, PPBP, C8B, ANXA6, DEFA3, HSPD1, COL18A1, LAP3, PZP, PTX3, HEG1, CASP14, HSP90B1, HABP2, FGFBP2, ARPC2, CES1, YWHAQ, APP, BPIFB1, ENO1, APEH, SFTPB, PLTP, CFH, C1QC, SERPINA10, C6, MSN, LIMS1, FBLN2, H2BC13, MASP1, PDIA3, HSPB1, ANGPTL6, PSMB10, FGL2, HSPG2, MASP2, PON1, YWHAE, A1BG, LAMB1, MYH9, APOC2, ANK1, CDSN, PLA2G7, ITGAM, DBH, PSMB8, CPB2, SAA4, FCGBP, HPR, SERPINB1, GIT2, CFHR5, GNB2, CTSG, SPARCL1, PEPD, H1-2, AFM, FGA, AGT, CLTC, COL6A1, CYFIP1, C1S, EPB41, CD59, ADD1, VASP, GGH, UGP2, ILK, DDI2, TUBA4A, MUC5B, ANGPTL3, SELL, OLFM1, JUP, ASL, ANXA1, MPO, A2M, APOC1, PNP, C2, ITGA6, F13B, PON3, PLXDC2, APOL1, HLA-B, GSN, SPON1, CD14, LOC102724971, PSMA7, ECM1, SRC, PXDN, NME1, CFB, VCAM1, SBSN, TYMP, TTR, F11, C8G, C4A, RELN, C4B, TFRC, SH3BGRL3, FBN1, CCT2, MBL2, COL6A3, CETP, YWHAB, VCP, GPLD1, TNN, HMCN2, LAMC1, NHERF2, MYL12A, FTL, SSC5D, APOA5, PSMB2, COLEC11, SFTPD, ICAM1, DIAPH1, PSMA1, NAP1L1, APOC3, AGR3, LCN2, GAPDH, GLIPR2, CPS1, TPM3, ANXA2, MARCO, COL4A1, SFTPA1, PRDX6, CNDP1, PDCD6IP, ITGB1, ADAM10, HBG1, PECAM1, FN1
Column: Table_1.XLSX-Sheet1-TABLE_S1_Proteomics_profiling_of_serum_exosomes_from_patients_with_M_pneumoniae_infection_A_fold_change_2

Paper: PMC12727566
